Paper: PMC10864181
Source: Rummagene, which extracts columns of genes from supplementary tables. Genes are given as human symbols even where the study used another organism, and not in the table's order.

Column: 41588_2023_Article_1648.nxml-Table_1-Gene
Genes (30): ERRFI1, TNFSF15, ZFP36L2, PRKD2, OSER1, BRD7, RASA2, STAT3, MRPL20, CCR5, RNF186, ADAM15, IRF8, SOCS1, EFEMP2, OAZ3, FCGR2A, CASC3, CCL20, FOSL2, IL1R2, TYMP, IFNGR2, CARD9, SBNO2, CD244, LSP1, UBE2W, RGS14, CD200R1

Column: 41588_2023_1648_MOESM4_ESM.xlsx-Supplementary_Table_2-genename
Genes (608): MKRN2, CLDN23, NPEPPS, CBX1, KRT7, UBR3, LIPF, UBE2B, NXF1, TSSC4, SOD2, OSBPL5, FBXL20, SMC2, SNX21, SLTM, CDC6, NECTIN2, PLLP, DOCK7, ASCL2, METTL5, TMEM216, BBS2, NSD3, BLVRA, RALGPS2, LIPA, GNL3, PCSK7, DDX56, PHF7, FOLR3, SCARA5, NUGGC, ADK, ITGB3, WNT3, RBPJL, PIP4K2B, CPSF7, PBRM1, C5orf24, ZNF142, UBC, UBXN2B, TOR3A, SLC20A2, MRPL18, NUP210, HOOK3, MAP3K4, QPCTL, TMBIM1, PTPRT, KRTAP5-10, FAM20B, SDC1, INPPL1, PPP1R3B, IQSEC1, NCMAP, CSF3, LPA, SDC4, IGFBP4, CYB561A3, PNOC, BCS1L, IFIT5, SMUG1, KLC3, ZNF112, EPHX2, NEK4, VAPA, VDAC1, PAFAH1B2, SCARA3, IFIT1B, LRRN4CL, NSF, PHLDA2, CX3CL1, PARP3, CEACAM19, GHR, ALDH2, ITIH4, NT5DC2, LRPAP1, RHOG, FAM110D, ZNF235, TAGLN, RHCE, TRAPPC6A, COPZ2, TP53TG5, PREPL, ABL2, APOH, C11orf98, CEACAM16, ZNF155, SPRYD3, EMCN, FGFR1, CAMK2B, PLAT, AP3M2, MT1M, IFIT2, PRKCD, TMED4, ANKRD22, CNOT9, TOMM40, NAP1L4, WIPF2, MTTP, VWCE, CCDC102A, KLHL23, HECTD4, ESPL1, ASH2L, DHDDS, EYA2, RNF121, PLEKHA2, RIOK3, APOC4, AACS, FASTKD1, NIPSNAP3B, PBK, EIF4B, LDAH, LRRC46, CCDC92, ADH1B, CEP85, HOXB7, LHX4, ANKRD12, ZSWIM1, QSOX1, IGF2R, IFIT1, TOMM34, CDK5RAP3, PCIF1, SLPI, VIL1, TNNC1, ZNF227, SLC11A1, EPOP, HOXB4, CABLES1, PNPO, GNAO1, RNF111, GLYCTK, ZMIZ2, KRTAP5-9, HMGN2, FXYD2, ZNF195, URGCP, ERCC2, APOC2, STAR, SMARCE1, PLEKHH2, POMK, SLC22A3, CXCR2, SLC23A3, DDIT4L, ZNF284, PCBD2, PPIG, RASAL2, SCRN2, TCF7, FKTN, CEP350, SMIM19, SLC2A10, SKP1, PRPF19, ZNF234, ZNF233, EIF4E, GSDMA, ZNF229, CHPF, MT1E, SLC35D4, APOA4, KRT78, SNX11, APOA2, CETP, STK4, WFDC3, GLB1L, LPIN3, LETM2, MYL7, NAPG, APOC3, MYZAP, TM2D1, STAMBPL1, RHD, KRT81, MT1A, APOB, BBS5, SOAT2, SYF2, RAF1, TMEM138, UBE2D4, KRT8, OSBPL7, ERP29, TTC39C, PPP1R17, ABCB6, ADH1C, TNS2, FASTKD4, NIPSNAP3A, C5orf15, RAB31, ANGPTL4, NUMA1, CAND2, LDLR, IGF2, MYLIP, FZD3, VDAC2, PPM1M, TMEM38B, PDIK1L, CLPB, SH3BGRL3, ZNF224, THADA, CEP164, ITGB7, GCK, CALCOCO1, PPARG, PLCG1, OPA3, NPC1L1, VASP, CHDH, TTC9C, COA1, LIPG, RUNX3, CCL17, ZNF335, THAP1, ATG4C, CDC27, SOAT1, KIFC3, ARPC2, COMTD1, MED1, ZBTB3, ANKZF1, PHOSPHO2, PCSK9, SLC13A3, ITIH3, ZNF334, ZNF230, TOX, EXOC3L2, GPAT4, TP53RK, CPNE2, BCAM, PLCD4, TRIM35, TSEN2, NISCH, LRP1, LCAT, CXCR1, COQ9, POC1A, ADH7, CHD6, MT1X, RRP9, SLC3A2, CGNL1, DNAH1, CNKSR1, HOXB2, EML3, ASRGL1, GANAB, CKM, ACOT8, SLC35H1, ZHX3, SDCBP, NUP98, INCENP, RPL32, LBHD1, RPS6KA1, LASP1, ZCCHC10, XTBD1, SPEG, SYS1, TKT, LDLRAP1, DNTTIP1, ACTA2, SLC61A1, UBE2C, IFIT3, LAPTM4A, IRF2BP2, CCDC25, B3GAT3, FBXO16, CCM2, PTPN11, ROM1, MUSTN1, NCEH1, GMPR, PNKD, CYP7A1, RSPRY1, DPYSL2, GMPPA, KATNB1, DOK4, PPM1B, FXYD6, DES, PGM1, ANGPTL3, ZNF223, STK36, NR1D1, PRR15L, ATXN2, CCR7, TSPO, IGSF23, APOE, KPNB1, DBNL, KANK4, TARBP2, TWF2, HOXB5, ZNF285, AQP9, FAM110B, METAP1, MATN4, DNAJB2, APOC1, NADSYN1, ACY1, USP1, BACE1, DBNDD2, EMILIN3, SOX7, ADRA1A, ZNF226, HS1BP3, NPC2, FADS2, MTFR1L, ZNF740, SAXO4, LAMA3, FADS3, NHEJ1, C11orf21, SH2B3, PPP1R37, TMEM223, TMEM116, SYMPK, FOSB, TOP1, KRT85, PSMB3, CTTN, LRTOMT, MT3, CDKL3, RAPGEFL1, NUP93, PRR13, POLD2, APOA5, BLOC1S3, PANK1, MKRN2OS, FAM163A, ZNF395, GLT8D1, PNMT, RBBP8, GNG3, GEMIN7, SLC3A1, ITGB3BP, MARK4, GOLGA7, LSM1, ZNF221, KRT222, TNS4, NDUFV2, MFHAS1, CSGALNACT1, NPC1, CNPPD1, HGSNAT, DCP1A, CAMLG, NLRC5, SP2, APOA1, STX5, GRB7, KLHL41, ZNF180, LRPPRC, DMWD, LAMTOR3, TMEM50A, RALBP1, CD36, HSPA4, NUDT21, RNF214, HERPUD1, PLG, TBKBP1, BEST1, DHCR7, UBXN11, CLIC4, VDAC3, SNRPD2, ABCB11, FEN1, KRT1, AEBP1, NAA25, PVR, BUD13, ADAM10, CSAD, HMGCR, TH, HOXB6, STARD3, KRTAP5-7, ABCG5, EFCAB13, MYO1G, AMFR, STK17A, TM2D2, DNPEP, POLM, FADS1, MAN1C1, OGDH, MRPS24, SCARB1, MTA2, RAMP3, USP37, TOR1AIP2, MRPL10, PPIA, IKZF3, PGAP3, SORT1, WDR82, PNLDC1, LDHAL6B, SELENON, LIPI, ALG6, CH25H, MSL1, VAPB, TAMM41, PINX1, KRT18, TIMP4, RTN2, CCDC86, PLTP, LRP2, TMEM258, EFCAB7, GOSR2, ZNF296, SPC25, NCOA5, WTAP, SH2D4A, KRT72, TACC1, PNMA2, SIDT2, ADH6, TCP1, UQCC3, AAMP, YWHAB, CYP27A1, LPL, DNAJB14, CD5, C1GALT1C1L, DMPK, TMEM179B, ATG7, GNAI1, SEMA3C, ERCC1, TRMT10A, ADAM9, GPR4, ACBD6, SSB, TSPAN5, CWC25, DTNBP1, ATG9A, GINS4, TCAP, KRT80, CD52, MT1F, CHRNA10, STAB1, CAMKMT, ABCA1, MMP9, TMEM109, MYPOP, ERBB2, ABCG8, CABYR, ITIH1, CD40, RNF170, ORMDL3, OBSL1, SLC15A3, PLXDC1, DYNC2LI1, PPM1N, RNLS, TUBA4A, FAS, INTS10, RAP1GDS1, POLR2M, ZNF683, ADGRG1, SEMA3G, LASP1NB, IL18BP, TNKS, CIAPIN1, ESCO2, STK11IP, VPS37C, ADGRG3, IGFBP6, PPP2CA, CLU, SKAP1, KIF20B, SFMBT1, LIPC, RUFY4, TOR1AIP1

Column: 41588_2023_1648_MOESM4_ESM.xlsx-Supplementary_Table_8-genename
Genes (56): PRKD2, PAX8, IRF8, CCL20, ATG16L1, EFNA1, ZFP36L2, RNF186, ANKRD55, IL1R2, MUC1, GABBR1, CASC3, HFE, SOCS1, LTBP3, FAM53B, ERRFI1, ADAM15, STAT3, CD200R1, SBNO2, CARD9, HOXD1, NPIPB3, ITGAL, NDFIP1, C10orf105, MRPL20, IFNGR2, OAZ3, SIX5, POM121C, BRD7, LSP1, LST1, OSER1, TFAM, RASA2, SH2D3A, ACBD3, CCR5, TYMP, ZGLP1, FCGR2A, TNFSF15, CD244, EFEMP2, CRK, FOSL2, BIK, UBE2W, STARD10, RGS14, ADCY9, ZNF300

Column: 41588_2023_1648_MOESM4_ESM.xlsx-Supplementary_Table_8-ensembl_gene_id
Genes (55): PRKD2, POM121C, HFE, STARD10, IL1R2, MUC1, ADCY9, SBNO2, FAM53B, ACBD3, OAZ3, SH2D3A, CD200R1, TNFSF15, TFAM, CD244, FOSL2, RNF186, EFEMP2, ERRFI1, SIX5, LTBP3, EFNA1, CCL20, TYMP, ANKRD55, CASC3, ITGAL, OSER1, STAT3, UBE2W, FCGR2A, PAX8, CCR5, NDFIP1, ZFP36L2, ZGLP1, C10orf105, CRK, HOXD1, RGS14, BRD7, SOCS1, MRPL20, IFNGR2, ZNF300, RASA2, GABBR1, LSP1, ADAM15, ATG16L1, IRF8, BIK, LST1, CARD9

Column: 41588_2023_1648_MOESM4_ESM.xlsx-Supplementary_Table_8-which_nearest_region_peak
Genes (49): IL17REL, NOD2, TYK2, ITGAL, SNAPC4, NDFIP1, PLEKHH2, SCNN1D, HIP1, PACS1, CCL20, FCGR2A, IRF8, ADCY9, TTLL12, IFNGR2, CRK, ACBD3, RORC, IPMK, ATG16L1, ANKRD55, TRIP10, STAT3, FCHSD2, FOSL2, ZPBP2, GABBR1, H2BC5, FUT2, TNFSF15, SBNO2, METTL9, LSP1, CCR2, ERRFI1, IL1R2, TAGLN3, GNG8, OTUD3, PAX8, ZNF300, LNPK, RDH10, THBS3, RGS14, P4HA1, TRIM42, HNF4A

Column: 41588_2023_1648_MOESM4_ESM.xlsx-Supplementary_Table_8-which_nearest
Genes (24): ATG16L1, NOD2, FCGR2A, HNF4A, ABHD16A, STAT3, RORC, TNFSF15, FOSL2, NDFIP1, RGS14, THBS3, SNAPC4, TYK2, PLEKHH2, ITLN1, SCNN1D, IRF8, OTUD3, ZNF300, ZPBP2, ERRFI1, IFNGR2, SBNO2
